Paper: PMC9822106 (part 53 of 178)
Source: Rummagene, which extracts columns of genes from supplementary tables. Genes are given as human symbols even where the study used another organism, and not in the table's order.

Column: pcbi.1010761.s009.xlsx-Endo_GEMs-V6062
Genes (20): FPR1, MATK, PDE6B, RMDN2, SULT2B1, OPRM1, LILRA2, ATG9B, KRT75, BEX2, FGFBP2, VNN2, IL11, CLDN3, TPRG1, IL1B, PRF1, ALPL, MXRA8, SCGB1A1

Column: pcbi.1010761.s009.xlsx-Endo_GEMs-V6063
Genes (16): P2RY13, HIC2, NEO1, FFAR2, CD8B, CLEC4G, KCNJ8, CD247, TREM2, SLFN12L, PRELP, IL33R, MXRA8, ITGAX, VIPR2, DSG3

Column: pcbi.1010761.s009.xlsx-Endo_GEMs-V6064
Genes (17): CHRNA1, FMO5, SH2D2A, ODAD3, PACSIN1, PLAG1, PSTPIP2, HS3ST3B1, CRCT1, IGF1, IL12RB2, ASB2, MMP17, CPNE7, MYBL1, MXRA8, SOX2

Column: pcbi.1010761.s009.xlsx-Endo_GEMs-V6065
Genes (22): VSIG4, CYSLTR2, FAM162B, TESC, CD163, MXRA8, PRSS57, CD300C, DAPP1, AGR3, SEMA3A, COX4I2, C12orf42, LILRB3, FZD3, LMTK1, S1PR5, VPREB3, CEBPA, AQP9, CD4, GZMM

Column: pcbi.1010761.s009.xlsx-Endo_GEMs-V6066
Genes (19): PLXNC1, SLC27A2, DHRS9, KRT81, RGS13, CAMK4, MXRA8, STK26, FOXP3, CARNS1, SLX4, NEO1, VIPR2, ICOS, TMEM156, LST1, LIPT2, TRAT1, KBTBD11

Column: pcbi.1010761.s009.xlsx-Endo_GEMs-V6067
Genes (18): AMIGO2, SERPINB7, BPIFB1, LIPH, SLC24A4, MARCO, CD70, ZNF683, IL33R, C3AR1, KCNG1, SPIB, ARRDC5, MXRA8, MZB1, SELE, B3GNT7, LPAR5

Column: pcbi.1010761.s009.xlsx-Endo_GEMs-V6068
Genes (24): PTGDS, VCAM1, CXCR5, VNN1, SOBP, AZGP1, KCNN4, SIRPB1, STAP1, CIMIP2B, APOA1, UBE2C, FRMD3, MPEG1, CD27, CD52, ITGAX, CX3CR1, CYSRT1, SCGB1A1, SNAI3, TMPRSS11E, MXRA8, CR2

Column: pcbi.1010761.s009.xlsx-Endo_GEMs-V6069
Genes (22): LRRC37A2, STAT4, TMEM71, MAL2, ZNF280B, BTLA, TMC5, FCRLA, KRT78, GPR34, MXRA8, PRRT3, LST1, CYSRT1, HASPIN, CADM1, FXYD7, EGR2, CHRNA1, ALDH3B1, KCNK12, FAM177B

Column: pcbi.1010761.s009.xlsx-Endo_GEMs-V6070
Genes (19): PAPPA, GPR171, MAP3K5, FOLR2, GPA33, C1QC, FAIM2, AMY2B, MXRA8, CXCL9, CLEC4D, TMPRSS11B, USP9Y, SPINT1, SLA, LRRN3, MRC1, SHISAL2A, IL1R2

Column: pcbi.1010761.s009.xlsx-Endo_GEMs-V6071
Genes (22): LMTK1, MXRA8, PADI4, IL11, EHF, CYBB, RPUSD2, FIBIN, LILRB3, TTC16, MUC16, CDAN1, ODAPH, NLRP3, CD300LB, VCAM1, PLAG1, EPCAM, SLAIN1, TLR6, SHD, CTSG

Column: pcbi.1010761.s009.xlsx-Endo_GEMs-V6072
Genes (18): IL2RA, VSIG1, IL21R, MXRA8, ZNF2, REM2, GOLGA7B, RCSD1, PTPRJ, TLR7, PMCH, HSD11B1, PPBP, C3AR1, PGLYRP2, TIMD4, EREG, CD300LF

Column: pcbi.1010761.s009.xlsx-Endo_GEMs-V6073
Genes (22): NCR1, ADAP1, VSIG4, PLXNC1, SLC22A15, MXRA8, XCL1, TNFSF14, H3C10, MCOLN2, KCNK5, TGFA, SPON1, IL10RA, AQP9, SYTL2, MROH8, CCR6, WBP1, IL2RA, MUC16, TBXAS1

Column: pcbi.1010761.s009.xlsx-Endo_GEMs-V6074
Genes (20): COL10A1, MXRA8, CST7, KLK6, RGS4, MRPS24, IQCN, GSTA1, SH2D1A, TSGA10, C5orf63, NCR3, SUGCT, RHOV, IL11, CD6, NELL2, NKD2, MAML3, FBN2

Column: pcbi.1010761.s009.xlsx-Endo_GEMs-V6075
Genes (20): SPRR2B, SMIM43, MXRA8, CCDC170, TMC5, FXYD7, UBASH3B, OLFML2B, SEMA3C, MBNL3, CFP, RLN1, ALOX5AP, FASLG, CST6, GPR34, AQP9, IRF4, SERPINB13, ZNF77

Column: pcbi.1010761.s009.xlsx-Endo_GEMs-V6076
Genes (22): AKR1B10, PTPRJ, TF, KLRC4, SSTR3, ZBP1, FTL, KRT75, CR1, ALDH3A1, ITGA4, RAB27B, XYLT1, FUT7, ZNF586, MXRA8, EFNA5, CCR1, PAGE2, FCRL3, FABP3, STATH

Column: pcbi.1010761.s009.xlsx-Endo_GEMs-V6077
Genes (18): BLK, KMO, COL14A1, WFDC1, NOD2, PITX1, RAB27B, NFE2, CLCA4, MRC1, ANKS1B, GPR162, RETN, JCHAIN, MXRA8, IRF5, LPL, CLEC12A

Column: pcbi.1010761.s009.xlsx-Endo_GEMs-V6078
Genes (19): APBA2, AGR3, HEPHL1, GPR155, SIT1, NCR1, SULT2B1, SPRR2B, LPAR5, MXRA8, SEZ6, FPR1, NAP1L2, KLRC4, MEOX1, KCNJ2, NDST2, PTAFR, SIRPB1

Column: pcbi.1010761.s009.xlsx-Endo_GEMs-V6079
Genes (18): SERPINA1, GARIN2, PLEKHH2, RNASEL, CD300C, MXRA8, GPR171, WIPF3, BCL2L14, KRT86, KLK11, CACNB1, ADGRG3, RAMP1, ADAP1, SIGLEC7, TAS2R4, CCDC146

Column: pcbi.1010761.s009.xlsx-Endo_GEMs-V6080
Genes (17): PNMA5, NCR3, CHST13, MORN3, CD52, PAX5, MXRA8, AFAP1L2, GNG8, ADAMDEC1, MNDA, WIPF3, GRAMD1B, FCRLA, MSMB, LGALS9B, RRAGD

Column: pcbi.1010761.s009.xlsx-Endo_GEMs-V6081
Genes (20): ABCD2, MXRA8, NPIPB4, ATP1A3, SPRR2G, MBOAT1, MARCO, LPL, PLXNC1, GAPT, TOX, EPHB6, CPA3, FGFBP2, HCK, CR1, ZBTB40, MUCL1, SCEL, AMTN

Column: pcbi.1010761.s009.xlsx-Endo_GEMs-V6082
Genes (21): DSC2, PTGDR, LRFN1, MXRA8, JAKMIP2, S100Z, ZNF212, BDKRB2, KLRC2, KRT78, DRAXIN, TMPRSS6, CNR2, DTX3, OLIG1, SMIM1, CATSPERG, CCR1, SCML4, KRT23, NCCRP1

Column: pcbi.1010761.s009.xlsx-Endo_GEMs-V6083
Genes (18): PLEKHB1, IL36RN, LRRN3, GAPT, SEZ6, LPL, H3C10, PPIAL4G, PLXDC1, ASB2, LIN7A, ZNF831, CLEC12A, GPR35, SH2D1B, PKIB, TRIM73, MXRA8

Column: pcbi.1010761.s009.xlsx-Endo_GEMs-V6084
Genes (21): KLK11, STK26, AKR1C2, H2BC15, CD5, CX3CR1, SLITRK4, AGR2, FZD3, CEACAM5, KREMEN2, DOCK11, RUNX2, CST1, MBNL3, CLEC4D, ELAPOR1, MXRA8, ODAPH, AMZ1, TNIP3

Column: pcbi.1010761.s009.xlsx-Endo_GEMs-V6085
Genes (24): MSLN, ADAP2, SCEL, L1TD1, RNASE1, ABCB4, RBM47, SLC11A1, MUCL1, LCE3D, KLK8, GABRP, FAM177B, CST6, NR4A3, THEMIS, PLXNC1, SMPD3, UBE2C, CD22, MXRA8, APOBEC3H, FCRL3, EBI3

Column: pcbi.1010761.s009.xlsx-Endo_GEMs-V6086
Genes (24): P2RX7, OLR1, SUGCT, NOP9, LASP1NB, AMZ1, ITK, MS4A1, CCDC152, GPR15LG, KLK10, ADGRF1, NCCRP1, PRDM8, SAMD3, MXRA8, MYBL1, TMPRSS11A, FBN2, ST3GAL5, KRT75, PADI2, TREM1, FNDC1

Column: pcbi.1010761.s009.xlsx-Endo_GEMs-V6087
Genes (21): F5, LIN7A, TNNI2, IL1B, SEZ6, SNTB1, CCR1, SAMD3, CFP, LAMP5, MT1H, CD3G, CXCR3, MPV17L, KLRC1, IL22, S1PR3, MXRA8, SYK, KYNU, CA9

Column: pcbi.1010761.s009.xlsx-Endo_GEMs-V6088
Genes (20): KLRD1, ZCCHC24, RNASE2, NXPH4, PLXNC1, ZNF80, MXRA8, CD3G, CD27, OVOL1, PTGDR, MMP25, MYB, ZNF540, DPF3, MS4A4A, CLEC4C, PTX3, STATH, CD1D

Column: pcbi.1010761.s009.xlsx-Endo_GEMs-V6089
Genes (19): IL12RB2, SCGB1A1, WDFY4, ENHO, APLNR, PDE3B, MXRA8, DAPL1, AK5, NCR3, BLNK, KRT78, ITGA4, TIGIT, SMIM22, TNNC1, APOBEC3A, MSLN, CCR4

Column: pcbi.1010761.s009.xlsx-Endo_GEMs-V6090
Genes (16): CCR2, KLRC1, SDR16C5, MXRA8, TDP1, PACSIN1, APLNR, BLNK, DPT, NOTCH3, SLC22A15, STAG3, STEAP4, ADGRG3, RNF43, SAMD3

Column: pcbi.1010761.s009.xlsx-Endo_GEMs-V6091
Genes (20): FLT1, ZNF784, ASCL2, VNN2, ZNF502, ELF3, PLCH2, SCML4, CCR1, PYHIN1, MSMB, JSRP1, CALML3, HARBI1, LEAP2, IL10RA, C1orf54, SYK, MARCO, MXRA8

Column: pcbi.1010761.s009.xlsx-Endo_GEMs-V6092
Genes (21): RNASE7, PTGER2, GPR171, PLEKHH2, C5AR2, NLRC4, PTCH1, MXRA8, ABCB4, MYB, ZNF891, TXK, PLCH2, PLAGL2, FOXP4, COL15A1, ADAMDEC1, KRT80, PDE3B, AFF3, EOMES

Column: pcbi.1010761.s009.xlsx-Endo_GEMs-V6093
Genes (18): IKZF2, RNASE1, PLEKHA2, PLCH2, MXRA8, PKIB, CLEC4G, PARD6A, VNN2, ASPN, DTHD1, CD200R1, KLRC2, SAP25, NFE2, CYSLTR1, LRRC75A, TMPRSS11E

Column: pcbi.1010761.s009.xlsx-Endo_GEMs-V6094
Genes (22): MXRA8, NEK5, SPI1, KIF21A, CD300A, PLCH2, IL17A, SPINK2, SERPINB7, KYNU, ZNF845, RAB11FIP4, CYBB, ENPEP, RGS18, CEACAM5, IL1B, GNG8, CCL8, ARMH1, COLGALT2, FZD3

Column: pcbi.1010761.s009.xlsx-Endo_GEMs-V6095
Genes (18): STATH, NIBAN3, PI16, CYBB, PLEKHA2, GZMM, CARNS1, KIR3DL1, MXRA8, SIGLEC1, SCIMP, CASS4, FPR2, C1QC, SLC25A35, PSTPIP2, PLCH2, STAT4

Column: pcbi.1010761.s009.xlsx-Endo_GEMs-V6096
Genes (22): GPR65, PGLYRP2, DOK3, SCT, GOLGA7B, MXRA8, SPRR2G, GRAMD1B, TTC16, SEMA3C, KCNA3, SLAMF1, ZNF256, COL11A1, STAT4, LILRB2, MAL2, PLCH2, ATP1A3, TNFRSF13C, BANK1, FBP1

Column: pcbi.1010761.s009.xlsx-Endo_GEMs-V6097
Genes (21): IL36G, CD86, AGAP2, DIO2, ITGA4, SLC6A14, ZSCAN12, CTSG, H3-5, MXRA8, TNFRSF8, ASPM, MYCL, ZNF525, IL33, FASLG, PROK2, CLEC4D, RHCG, PLCH2, E2F5

Column: pcbi.1010761.s009.xlsx-Endo_GEMs-V6098
Genes (18): RAB37, SELP, LILRB2, P2RY13, CDHR3, SCT, TMEM200A, MXRA8, PLCH2, S1PR5, FPR1, RFESD, KIF21A, CLDN1, ADAM28, RNASEL, SPRR2F, GAPT

Column: pcbi.1010761.s009.xlsx-Endo_GEMs-V6099
Genes (25): TRAT1, MBOAT1, AMTN, C1QA, LILRB4, CR2, MBNL3, LILRB2, MXRA8, WNT10A, MMP7, HAMP, IQCN, MEST, LRFN1, CAMK4, SETBP1, TTC16, CARNS1, ZC2HC1C, CEACAM5, PLCH2, CD1E, SULT2B1, PTPN22

Column: pcbi.1010761.s009.xlsx-Endo_GEMs-V6100
Genes (22): JCHAIN, EPHB6, MXRA8, IQCN, TMPRSS11B, PRSS57, PCBP3, INTS6L, IL2, PLCH2, CDHR3, CSF1R, TSPAN1, TCL1A, FCRL3, GPR132, B3GAT1, IL26, ZNF429, APOC1, SMOC2, SARDH

Column: pcbi.1010761.s009.xlsx-Endo_GEMs-V6101
Genes (22): MXRA8, LIPH, PACSIN1, IGLL5, TSPAN32, RAB37, KCNK5, FRZB, CCR1, ACSM3, PLCH2, DRC2, GPR171, HAS1, GZMA, EPHB6, B3GAT1, HK3, MEOX1, MATK, PRAM1, SNX20

Column: pcbi.1010761.s009.xlsx-Endo_GEMs-V6102
Genes (20): SMOC2, TGM1, B3GAT1, TXK, HCK, IL2, TMEM71, TTC16, TNFSF15, KLK8, RNASE2, PRDM15, TF, SLC14A1, PPIAL4G, MXRA8, NCF2, PITX1, PLCH2, BANK1

Column: pcbi.1010761.s009.xlsx-Endo_GEMs-V6103
Genes (20): GIPR, PLCH2, LILRA6, OSCAR, F13A1, NOXA1, FPR2, FZD3, FGD2, SEMA3A, C19orf38, ASCL2, CD40LG, VPREB3, SMOC2, TNNC1, SHD, EPS8, MXRA8, FAM24B

Column: pcbi.1010761.s009.xlsx-Endo_GEMs-V6104
Genes (21): PTX3, LY6D, CHI3L2, PSCA, UBASH3B, SYTL2, RLN1, SERPINA1, MXRA8, PLCH2, ZFAND4, APBA2, LTA, LAIR1, IL17RB, KBTBD8, CD244, NTRK2, MZB1, MEFV, CNR2

Column: pcbi.1010761.s009.xlsx-Endo_GEMs-V6105
Genes (24): HSPA6, FIBIN, VAV1, TGFBR3L, DRC2, MXRA8, RGS18, FCRL3, STEAP2, ZBED2, VILL, WNT10A, FCMR, SLC6A16, TPSB2, PLCH2, ZNF571, OTOA, ZNF253, ADAT2, FCN1, ZBTB39, SH2D2A, KLHDC7B

Column: pcbi.1010761.s009.xlsx-Endo_GEMs-V6106
Genes (21): VNN1, TXK, PLCH2, PADI4, TMEM86B, F13A1, IL1B, KRT5, WNT10A, PAX5, MXRA8, UTS2, AMTN, DENND1C, P2RX1, TMEM244, NLRC4, IL9R, FCHO1, CYSLTR1, CIMIP2B

Column: pcbi.1010761.s009.xlsx-Endo_GEMs-V6107
Genes (21): IGFL2, CHI3L1, PLCH2, SOX2, LILRA5, SLC16A6, JAML, TMPRSS6, VSIG4, MATK, MXRA8, PTGER2, CD70, EDN2, STEAP4, ITPRIPL1, TGFA, HAGHL, RELN, ZKSCAN3, AGR2

Column: pcbi.1010761.s009.xlsx-Endo_GEMs-V6108
Genes (23): GZMB, SFRP4, JAKMIP1, WNT2, CLDN1, PPP2R2B, ADAP2, KIF21B, CLEC4E, MXRA8, AMT, PAGE2, EPHB6, AKR1B10, C16orf54, CD22, MR1, CR1, IL17A, PLCH2, ZGLP1, KRT80, SHISAL2A

Column: pcbi.1010761.s009.xlsx-Endo_GEMs-V6109
Genes (23): COLGALT2, MPZL2, SLC14A1, OLFML2B, TBC1D31, CD300LF, OLR1, C16orf54, CCN5, GPR27, CCDC141, CNR2, MXRA8, ATP1B1, EPHB6, MS4A7, PDE6G, STATH, SAMD3, IL2, IL33R, PLCH2, TNFRSF17

Column: pcbi.1010761.s009.xlsx-Endo_GEMs-V6110
Genes (22): C19orf38, CD4, RRM2, BCLAF3, OLFM2, GCSAM, PLCH2, IL17A, OSCAR, GNG8, NR4A3, SH2D1B, PPIAL4G, FPR2, MXRA8, C5AR1, EREG, WIPF3, FDCSP, PAX5, NLRC4, GPR15LG

Column: pcbi.1010761.s009.xlsx-Endo_GEMs-V6111
Genes (26): BLK, LILRB2, ACP3, PAQR6, GZMH, TYROBP, PLCH2, GJB2, CCL13, DRAXIN, ITGB8, TMEM200A, CEACAM4, KRT78, CMTM2, MXRA8, SFRP4, VEGFA, C12orf42, TXK, ASB2, IL17RB, MBNL3, RELN, CADM1, MPEG1

Column: pcbi.1010761.s009.xlsx-Endo_GEMs-V6112
Genes (19): PARP16, ADHFE1, TBX21, MXRA8, PLCH2, PRAM1, CLNK, GPA33, SLAMF7, ZBP1, ZBED2, SMPD3, CD4, MPZL2, ARRDC5, FCAR, ANKRD35, MRPL38, CLIP4

Column: pcbi.1010761.s009.xlsx-Endo_GEMs-V6113
Genes (19): DRC2, AGAP2, SSTR3, JCHAIN, FXYD2, PLCH2, CLEC4C, FCER2, VSIG1, MXRA8, FBP1, TLR1, IL1A, FAM177B, COL15A1, SLC2A14, DPT, CA9, GAPT

Column: pcbi.1010761.s009.xlsx-Endo_GEMs-V6114
Genes (24): SOSTDC1, FOXP3, CYSLTR1, OTUD7A, CCR1, KRT81, SULT2B1, C16orf54, TCL1A, IRF4, LPAR2, MYH11, CCR4, FCRL1, RAB37, GJB2, TMEM244, PLCH2, MCOLN2, FBXO41, MXRA8, TYW1B, TMPRSS11D, KMO

Column: pcbi.1010761.s009.xlsx-Endo_GEMs-V6115
Genes (23): ARRDC5, FAM24B, ZNF701, LILRB2, FASLG, ZNF816, SH2D1A, CD28, PLCH2, CR2, SPTSSB, IL18RAP, TMPRSS2, CHIT1, UPK1B, LGALS2, SLC9B1, NFAM1, ID4, EREG, MXRA8, MARCO, SCML4

Column: pcbi.1010761.s009.xlsx-Endo_GEMs-V6116
Genes (20): PLCH2, ADAM28, TESC, SLITRK4, PDE3B, NTRK2, APOBEC3F, S100B, JSRP1, KRT86, KLRC1, MXRA8, FFAR2, RGL4, SIT1, BANK1, MESP1, AZGP1, NBPF19, MYBL2

Column: pcbi.1010761.s009.xlsx-Endo_GEMs-V6117
Genes (23): EPHA4, WNT2, ADAMDEC1, TOX, FAM169A, FGD3, PATL2, CD1C, ZNF18, UBASH3A, CD200R1, ZNF257, QPCT, TNFRSF10A, TLR8, KIR3DL2, MCOLN2, PLCH2, TNFRSF13C, SH2D1B, PTPN22, CXCR3, MXRA8

Column: pcbi.1010761.s009.xlsx-Endo_GEMs-V6118
Genes (21): SNX22, BFSP2, MS4A4A, PIK3CD, C12orf42, CHIT1, GPD1L, NKG7, PLCH2, WIPF3, IGLL5, IL10, LYPD2, CLEC12A, GPRIN3, ZNF564, PKIB, MXRA8, ABTB3, MUC16, GZMM

Column: pcbi.1010761.s009.xlsx-Endo_GEMs-V6119
Genes (22): CD7, TYMP, MXRA8, ANKS1B, PTGIR, FPR1, CCDC184, SAA2, TBX21, PLCH2, CCR5, AKR1B10, PF4, TLR8, ASPM, LRRC17, ST8SIA1, SMIM43, NRP1, MARCO, VPREB3, FRAT1

Column: pcbi.1010761.s009.xlsx-Endo_GEMs-V6120
Genes (22): CES1, THEMIS, PLCH2, PROK2, RETN, TPSB2, FXYD7, S100A14, ARRDC5, TMC5, MXRA8, ASPM, H1-3, USF1, TNFRSF17, RNASE7, NEFL, FCGR2B, TF, F8A3, CCR6, MACC1

Column: pcbi.1010761.s009.xlsx-Endo_GEMs-V6121
Genes (19): PLCH2, DKK1, C5AR1, PRSS8, TMPRSS2, KIR3DL2, PITX1, MXRA8, PLEKHB1, TMEM170B, TPSAB1, H3C10, FPR1, NEFL, SMOC2, CD1E, LAIR1, ADAP1, AURKB

Column: pcbi.1010761.s009.xlsx-Endo_GEMs-V6122
Genes (18): CD40LG, FAM3D, TMPRSS11A, XCL2, CEACAM4, MXRA8, PLCH2, CD101, CPVL, ZNF502, MMP23B, HDC, RNF39, SLC8A1, PADI4, SLC14A1, EGR2, BNC2

Column: pcbi.1010761.s009.xlsx-Endo_GEMs-V6123
Genes (20): LPAR5, NECTIN4, LIN7A, WBP2NL, VPREB3, TPSAB1, PLCH2, ITGAX, OLFM2, MXRA8, FCGR1A, PARD6B, OSCAR, ZBTB32, LILRB3, CD300A, HAMP, GNAO1, CCR5, TBX21

Column: pcbi.1010761.s009.xlsx-Endo_GEMs-V6124
Genes (19): CD7, PTN, BRICD5, AJM1, XCL1, ZNF813, RLN1, PIGR, CARMIL2, PLCH2, IKZF2, ANKRD22, MXRA8, ZBED2, KRT80, DGAT2, SIGLEC10, NCR3, CHRNA1

Column: pcbi.1010761.s009.xlsx-Endo_GEMs-V6125
Genes (24): IL2RA, HDAC9, RNASE2, FPR2, LRRN3, FPR3, UBASH3A, FCGR1A, CCDC7, PLCH2, PXYLP1, LPAR5, CYSRT1, GNG8, TMC5, BTK, CD2, FZD3, ARRDC5, AGR3, CR2, MXRA8, ASGR2, CD52

Column: pcbi.1010761.s009.xlsx-Endo_GEMs-V6126
Genes (25): SH2D1A, APOBEC3H, CR2, FPR1, MXRA8, SNX22, FBP1, KLRD1, KIR3DL1, FAIM2, COX4I2, PLCH2, ZNF80, S1PR2, TMEM176A, UCN, SAMD3, CLEC4C, ARMH1, SLC35E2B, MYCL, FCAR, IL2RB, KRT4, IFNG

Column: pcbi.1010761.s009.xlsx-Endo_GEMs-V6127
Genes (22): KCNMA1, NCF2, MPV17L, COL11A1, MSLN, PLCH2, ZG16B, NTNG2, RHCG, CD209, NLRC4, ZBTB32, SULT1B1, MXRA8, TNIP3, LPL, ANKS1B, UBASH3B, ITGB8, CAMK4, AKR1B10, SERPINB4

Column: pcbi.1010761.s009.xlsx-Endo_GEMs-V6128
Genes (16): FCGR1A, SAA1, MXRA8, IGLL5, LYG2, OSCAR, GPR65, TREM2, C5AR1, NCF2, PCSK1N, TNNT3, PLCH2, CEBPA, ACSM3, TIMD4

Column: pcbi.1010761.s009.xlsx-Endo_GEMs-V6129
Genes (16): CCR1, KLRC2, PLB1, FOLR3, RNF39, MYCL, DNAH1, DSC3, COL10A1, MXRA8, PLCH2, OSCAR, JAKMIP2, FAM177B, WNT10A, EREG

Column: pcbi.1010761.s009.xlsx-Endo_GEMs-V6130
Genes (24): TCL1A, FMO4, BRSK1, MPV17L, LRFN1, COL10A1, AKR1C2, SOBP, PID1, FOLR3, ABCC1, NOSTRIN, NPW, EDN2, PDE6G, TF, MXRA8, SLC2A14, NTRK2, FGD3, INSL3, VIPR2, PLCH2, TKTL1

Column: pcbi.1010761.s009.xlsx-Endo_GEMs-V6131
Genes (22): MB, MXRA8, FZD3, FCGR1A, PLAAT2, RNASE7, LRRC17, PLCH2, CCR1, CLDN10, CBFA2T3, KIR3DL2, PAQR6, SERP2, FOLR3, TADA2B, LRRC37A2, CA9, CARMIL2, TGFBR3L, APOBEC3H, ENPP4

Column: pcbi.1010761.s009.xlsx-Endo_GEMs-V6132
Genes (23): TPSB2, FCAR, FFAR2, PLCH2, TMEM244, FCGR2B, LY9, HAS1, FZD3, FNDC1, PLAAT2, STXBP6, NELL2, MXRA8, AMTN, CLCA2, SAMSN1, CLDN7, CXCR3, PDE1B, ZNF552, SLC35E2B, CD40LG

Column: pcbi.1010761.s009.xlsx-Endo_GEMs-V6133
Genes (22): PNMA5, CCDC136, TESPA1, DBF4B, CEP128, APOBEC3H, C12orf60, PARD6A, PLA2G2A, CYBB, CD209, C5AR1, CYP24A1, TMPRSS11E, MXRA8, MRPS24, PLCH2, CXCR3, SIRPG, KCNA3, S1PR5, FCRLA

Column: pcbi.1010761.s009.xlsx-Endo_GEMs-V6134
Genes (21): ELF3, SLC25A30, PTPN22, PARD6A, NRG1, SIT1, BANK1, SMKR1, PLCH2, RADX, PROK2, GPR15LG, MXRA8, ADGRE1, CLEC4G, NRL, PPIAL4G, FCER1A, FAM3D, SMARCD3, SLA2

Column: pcbi.1010761.s009.xlsx-Endo_GEMs-V6135
Genes (25): DOCK2, SCML4, ZNF14, TBX21, TLR8, MLC1, PTCRA, BFSP2, VIPR1, CD6, XCL2, PLCH2, KRT78, C5AR1, JAKMIP1, NBPF10, STAT4, LGALS7B, DSG3, KCNE4, MXRA8, NEO1, SLC14A1, VSIG4, ZNF683

Column: pcbi.1010761.s009.xlsx-Endo_GEMs-V6136
Genes (21): EXOC8, MXRA8, C12orf42, LGALS2, TFEC, SMARCD3, ZNF829, PLCH2, MS4A7, PSD4, KCNN4, TMC5, CST6, DTHD1, PLCL1, PCNX2, IL1A, HRH2, PLXNA3, SYTL2, PPIAL4G

Column: pcbi.1010761.s009.xlsx-Endo_GEMs-V6137
Genes (22): GPR171, IL2RA, LY9, RNF39, ABTB3, MS4A2, PLCH2, FOXP4, TNNT3, PF4, KLRC4, FOLR2, IL18RAP, GMIP, ZNF775, MXRA8, SHD, FCGR3A, MAL, CLEC4E, FOXP3, DPP4

Column: pcbi.1010761.s009.xlsx-Endo_GEMs-V6138
Genes (23): SMIM5, LRRC25, MXRA8, TSPAN32, SEC31B, FAM3D, SLAIN1, MAP1A, LILRB2, HASPIN, SLC1A7, MT1H, PLCH2, COXFA4L3, CXorf65, P2RX1, BPIFB1, VIPR2, RRM2, SPRR2F, ZC3H12D, IL26, FCRL1

Column: pcbi.1010761.s009.xlsx-Endo_GEMs-V6139
Genes (24): NPIPB15, HSD11B1, PAPPA, TXNDC16, PLCH2, LILRA6, APOA1, MMP25, SYTL3, OTOA, CXCR2, CLCA4, FCAR, C3AR1, DPT, MXRA8, BLNK, STAT4, LY86, TLR6, BCAS4, MNDA, TPSAB1, CHIT1

Column: pcbi.1010761.s009.xlsx-Endo_GEMs-V6140
Genes (19): PLCH2, MS4A6A, PRSS57, ABCD2, KIR3DL2, VCAM1, HSD11B1, UTS2, CA9, ADAP1, TREM2, NR4A3, CXCL17, TNNI2, F13A1, CCR5, NCR3, MXRA8, EPHA1

Column: pcbi.1010761.s009.xlsx-Endo_GEMs-V6141
Genes (23): C1QC, FCMR, RBM47, SGSM1, LOXL1, DUOXA2, FCGR1A, PADI2, KLK8, VILL, RGL4, DES, CARD11, LEAP2, CD8A, AHNAK2, SERPINB4, TPSAB1, PLCH2, MXRA8, NTRK1, SULT2B1, CARMIL2

Column: pcbi.1010761.s009.xlsx-Endo_GEMs-V6142
Genes (22): PLCH2, PKHD1L1, DOCK10, IL9R, RGS13, FCN1, IL2RA, NFE2, RUNX2, CSF1R, CLCA4, SNX22, DSC2, PPP2R2B, ARRDC5, LAX1, MXRA8, CCDC170, ACTL8, NLRC4, ADGRG5, FGF4

Column: pcbi.1010761.s009.xlsx-Endo_GEMs-V6143
Genes (18): PKIB, SCEL, TCL1A, CEACAM6, CRCT1, MXRA8, CD6, GPRC5A, IL18RAP, DRC2, CD5, PLCH2, PLB1, MMP9, CX3CR1, EFNA5, STK26, MACC1

Column: pcbi.1010761.s009.xlsx-Endo_GEMs-V6144
Genes (21): JAM2, SSTR3, JSRP1, BANK1, MXRA8, MBNL3, KLK10, ADGRE1, LRFN1, HUS1B, ALPL, PLCH2, PCOLCE2, SLC24A4, CLIC3, S100B, TNFRSF13B, CD300LF, ZNF831, STK26, KLK6

Column: pcbi.1010761.s009.xlsx-Endo_GEMs-V6145
Genes (19): LYG2, MMP13, MXRA8, GZMK, PNOC, LY6D, KCNK12, FCRL3, PLCH2, HPGD, STEAP4, FAM162B, PGLYRP2, SIRPG, ODAPH, LEAP2, IKZF3, ODAD3, CES4A

Column: pcbi.1010761.s009.xlsx-Endo_GEMs-V6146
Genes (20): PTGIR, LTA, SLAMF7, BRSK1, SERPINB7, DTX3, NCR3, SPINK6, VIPR1, APOBEC3H, JAKMIP2, IL36RN, NIBAN3, PLCH2, MXRA8, CD72, C19orf38, SMPD3, ASGR2, DYNLT2

Column: pcbi.1010761.s009.xlsx-Endo_GEMs-V6147
Genes (19): GNG8, RNASE2, IL26, ASPM, CRTAM, PLCH2, FAIM2, WNT10A, GZMK, MAOB, MXRA8, SCGB1A1, BICDL1, SULT2B1, SOCS7, ENPEP, ALPK1, KCNN4, MAP1LC3B2

Column: pcbi.1010761.s009.xlsx-Endo_GEMs-V6148
Genes (22): SPRR2B, APOBR, MXRA8, EHF, ARMH1, CD244, S100B, ASGR2, KLRK1, BRSK1, PXYLP1, KLK1, PADI2, GPR15LG, PID1, SIT1, MB, PLCH2, ACTL8, TCL1A, ZNF683, CHI3L2

Column: pcbi.1010761.s009.xlsx-Endo_GEMs-V6149
Genes (17): PXYLP1, HAL, CD6, SBK1, KCTD21, KCNN4, MXRA8, ZG16B, MPEG1, PLCH2, FASLG, KBTBD8, INTS6L, CR2, PNOC, ACSL6, IL1A

Column: pcbi.1010761.s009.xlsx-Endo_GEMs-V6150
Genes (18): LILRA1, CR2, SNX22, MXRA8, PLCH2, CLEC4D, KIR3DL1, FRZB, ANKRD22, CD247, IFNG, FCGR1A, TNNC2, LRRC26, RNF39, LRRK2, CLNK, SMAD7

Column: pcbi.1010761.s009.xlsx-Endo_GEMs-V6151
Genes (21): NCCRP1, MNDA, BPIFB1, ACRBP, IFI30, MXRA8, THEMIS, SHD, IL1A, FOXP3, PTGES, PLCH2, CD33, FBXO41, FPR1, KRT80, TCEANC, MS4A4A, IRF4, SLC51A, SYK

Column: pcbi.1010761.s009.xlsx-Endo_GEMs-V6152
Genes (24): SST, FGFBP1, PTN, IRF4, FBXO48, CD180, TSPOAP1, IL22, CARNS1, MXRA8, KYAT1, RNASE6, FBN2, CCR2, XCL1, LTA, FZD3, KCNA3, FCRL2, MAOB, PLCH2, FCGR2B, HSF4, TTC16

Column: pcbi.1010761.s009.xlsx-Endo_GEMs-V6153
Genes (23): KREMEN2, CDH6, PCBP3, CCL18, CCR1, RHOV, LILRB4, KLRC4, LYZ, CCL13, DSC3, TBX21, IGFL2, MXRA8, NELL2, PPIAL4G, PLCH2, STATH, LILRB2, CCR4, CDH23, BCAS4, ACSL6

Column: pcbi.1010761.s009.xlsx-Endo_GEMs-V6154
Genes (21): PTGDR, SH2D3A, ARRDC5, EMILIN1, PLCH2, IL17A, CYP24A1, CDH6, ZNF484, MXRA8, KIF5C, SEZ6, CST6, TFR2, CXCR6, CXCR5, UNC13D, COL11A1, PTPRS, SLC6A14, YPEL4

Column: pcbi.1010761.s009.xlsx-Endo_GEMs-V6155
Genes (17): CPNE7, SHISAL2A, CYSLTR1, H4C16, ECM2, ITK, TFEC, SMKR1, DLEU7, LGALS2, SIRPG, CD300LF, PAX5, PLCH2, CCDC170, MXRA8, AP1S3

Column: pcbi.1010761.s009.xlsx-Endo_GEMs-V6156
Genes (22): ENHO, PRSS57, CD70, NECTIN4, CACNA2D3, PACSIN1, PLCH2, MXRA8, IL33R, MPP7, GRK3, GPR18, MNMIP1, SLC18A2, PLEKHH2, CCR2, PPIAL4G, KLK11, DES, SEMA3C, CLEC4C, OSCAR

Column: pcbi.1010761.s009.xlsx-Endo_GEMs-V6157
Genes (17): ZNF829, IQCN, BCAS4, COX4I2, DUOX2, MXRA8, MPEG1, KIR2DL3, ZNF831, PLCH2, FPR1, ZG16B, SERPINB3, IL22, LILRA6, KCNE4, CMTM2

Column: pcbi.1010761.s009.xlsx-Endo_GEMs-V6158
Genes (22): CNFN, PLCH2, ADAMTS2, PRELP, FGD2, PXYLP1, SOSTDC1, FZD3, GPBAR1, SMIM22, CYP24A1, CCSAP, SIGLEC1, TSPOAP1, ZNF776, MXRA8, CXCR2, CD163, SBK1, LIM2, SIDT1, DSC3

Column: pcbi.1010761.s009.xlsx-Endo_GEMs-V6159
Genes (22): MXRA8, NTNG2, CEACAM4, IGF1, CD2, RASGRP1, TAGAP, OMD, PLCH2, KIR2DL3, HSH2D, NPIPB15, KLK5, GAPT, LIPH, OTUD7A, RUNX2, FCRLA, ECM2, LILRA4, PRSS57, IL2RA

Column: pcbi.1010761.s009.xlsx-Endo_GEMs-V6160
Genes (20): TMEM200A, NMUR1, PLK1, FPR2, LYPD2, FPR3, MXRA8, PLCH2, LILRA5, RGS9, TNFRSF17, SLC24A4, SLC11A1, TMPRSS11A, TSPAN32, DES, TTC22, PRG4, RETN, ACTL8

Column: pcbi.1010761.s009.xlsx-Endo_GEMs-V6161
Genes (22): LILRA4, PGLYRP2, IL1RN, CTSW, MXRA8, DOCK10, F5, IL2, CCDC184, FRS3, PLCH2, RAB27B, H2BC15, CD6, APLNR, CMTM2, POU3F1, NCAM1, TNNC1, OLIG1, MYL11, ASPN

Column: pcbi.1010761.s009.xlsx-Endo_GEMs-V6162
Genes (24): THBS4, PLCH2, SERPINB7, FGF4, CEACAM4, BICC1, GPX2, MLC1, NSG1, SOX2, ZNF296, RGL4, AMTN, MMP12, DUOX2, KRT1, CADM1, FAM169A, SLCO4A1, MXRA8, GOLGA8Q, GPR15LG, CRABP1, TESPA1

Column: pcbi.1010761.s009.xlsx-Endo_GEMs-V6163
Genes (24): MXRA8, CD300A, CCR6, TAGAP, SLAMF1, PLCH2, FOLR2, FXYD2, CCDC136, FGF4, LRRK2, MUC16, SPMIP8, KCNJ2, ZNF597, TMPRSS11E, SELP, SYTL3, PRAM1, CD70, ZNF320, CD163, TPSAB1, MS4A2

Column: pcbi.1010761.s009.xlsx-Endo_GEMs-V6164
Genes (26): SERPINB7, FGF4, RGS13, SMOC2, PTGER2, FCRL6, HRH2, C12orf42, PLCB2, TMEM191C, LY9, ZNF831, IGSF6, PCSK1N, PIP5K1B, DTHD1, PLCH2, ENPP4, PLD4, MACC1, JSRP1, CCL22, MXRA8, C19orf38, PAQR6, P2RY13

Column: pcbi.1010761.s009.xlsx-Endo_GEMs-V6165
Genes (23): FCGBP, CCN5, CD180, DIO2, ADAMTS2, CTSG, BANK1, HSD11B1, SLFN12L, ADAMDEC1, MXRA8, NLRP2, ARRDC5, CST1, CA13, IGF1, TMEM200A, PLCH2, LILRB3, SIRPB1, FRZB, CES1, DLEU7

Column: pcbi.1010761.s009.xlsx-Endo_GEMs-V6166
Genes (18): GPR27, EOMES, ZBED2, SP140, SST, PLCH2, CD244, MCEMP1, SLC7A11, MXRA8, MUC4, CEACAM5, NOD2, RUNX3, CCR6, CD28, P2RX1, CLEC4G

Column: pcbi.1010761.s009.xlsx-Endo_GEMs-V6167
Genes (20): OVOL1, FBP1, ATP1A3, NOSTRIN, DENND1C, DIO2, MXRA8, ANKRD22, ASB2, CCR7, KIF5C, WDFY4, PLCH2, SEZ6, DTHD1, CHIT1, CCDC152, PADI4, IL1A, CXCR2

Column: pcbi.1010761.s009.xlsx-Endo_GEMs-V6168
Genes (24): SH2D1A, RUNX2, PLCH2, AMY2B, KLRK1, MNMIP1, RASSF6, CYSRT1, BCKDHA, PIK3AP1, SETBP1, VAMP1, RAB11FIP4, TLR7, CST6, TRAPPC5, MXRA8, SEZ6, XCL2, MAOB, MMP12, TASL, CCR5, GPA33

Column: pcbi.1010761.s009.xlsx-Endo_GEMs-V6169
Genes (20): DFFB, YPEL4, SCGB1A1, PLCH2, CLEC4E, COXFA4L3, MXRA8, ABCA4, FCER2, IL11, EPHA1, IL17A, NCR1, LAX1, PILRA, POU2AF1, CLNK, TNNT3, SCML4, CD8B

Column: pcbi.1010761.s009.xlsx-Endo_GEMs-V6170
Genes (21): STAP1, PLCB2, IKZF2, MXRA8, FOLR3, NSG1, NPW, ZBP1, CLCA4, NR4A3, NTRK1, MEFV, PLCH2, PCSK1N, ZNF141, EDN2, ZNF683, MARCO, NCAM1, GPR34, REM2

Column: pcbi.1010761.s009.xlsx-Endo_GEMs-V6171
Genes (24): APLNR, LGALS2, PLEKHB1, FCGR1A, F8A3, FBP1, ACSM3, FCER2, KIR2DL1, JAM2, FAM177B, MXRA8, PLD4, PLCH2, NTRK1, SOX2, ADAMDEC1, CCR6, PIK3R5, CD247, WNT2, GOLGA8Q, PFKFB4, HASPIN

Column: pcbi.1010761.s009.xlsx-Endo_GEMs-V6172
Genes (22): TNNI2, FGD3, RETN, ZNF296, CACNB1, RNASE2, TTC16, BLK, CCR7, MXRA8, TFR2, PPIAL4G, CARMIL2, RAB20, PLCL1, UTF1, SCT, EDN2, PRSS57, PLCH2, IL10, LIN7A

Column: pcbi.1010761.s009.xlsx-Endo_GEMs-V6173
Genes (19): ACOT4, ACTL8, TFR2, DTHD1, CLEC4C, CYSLTR2, SAP25, PLCH2, TNIP3, GPR27, SPRR2G, ASCL2, KLRC2, ANKRD22, ITK, MXRA8, CRCT1, LGR6, EIF5A2

Column: pcbi.1010761.s009.xlsx-Endo_GEMs-V6174
Genes (22): CHST13, IL10, IL22, PLD4, AMY2B, SCGB1A1, PDE3B, DOCK10, KRT15, MXRA8, TIGIT, H2AC8, CACNA2D4, PLCH2, ENPEP, KREMEN2, TMOD1, KCNK12, STK26, VIPR2, LGR6, TMCC3

Column: pcbi.1010761.s009.xlsx-Endo_GEMs-V6175
Genes (22): PLCH2, FAM169A, KRT1, ODAPH, CPA3, MXRA8, MRPS24, EBI3, DAPP1, F13A1, WNT2, SFRP4, IKZF2, SLAIN1, CDHR3, GSTA1, ARL11, NTNG2, OPRM1, AOC1, TMIGD2, VSIG4

Column: pcbi.1010761.s009.xlsx-Endo_GEMs-V6176
Genes (23): SMKR1, GPR55, THBS4, SERPINA1, PATL2, HAGHL, CHI3L1, ADAM28, IL36G, ANKRD42, OSCAR, KIR2DL1, IL12RB2, SPATA2L, C3AR1, PTPN22, SPEF2, KCNE4, TTN, ZNF225, MXRA8, PLCH2, CCL19

Column: pcbi.1010761.s009.xlsx-Endo_GEMs-V6177
Genes (25): FCMR, GNAO1, FCER2, CAMK4, CACNA2D3, SCEL, SAP25, PLCH2, KLRB1, PCBP3, JAML, CHI3L2, CCR6, CXCR6, CD1A, CCL3L3, MXRA8, GJA4, GNG8, TMEM170B, GTSF1, PARP15, IL22, KLK11, NTRK1

Column: pcbi.1010761.s009.xlsx-Endo_GEMs-V6178
Genes (22): TNFSF14, ZNF80, KRT80, PLCH2, APOA1, SPINK6, SERPINB4, TMEM244, MXRA8, SIGLEC10, IL18R1, DPEP2, KLRC2, CR2, RNASE6, RASGRP1, KCNA3, FCRL2, S1PR5, ABTB3, FIBIN, LRRC75A

Column: pcbi.1010761.s009.xlsx-Endo_GEMs-V6179
Genes (26): TPSAB1, NLRP3, TMPRSS11B, PTGIS, TNFSF8, CD28, MYB, MAOB, IL36RN, A2ML1, IL26, ZNF410, CD1A, SLC4A8, FOXP3, ACRBP, CA13, MT1H, RADX, MS4A6A, NLRP2, PLCH2, FCGR2B, NCR3, MXRA8, LRRC25

Column: pcbi.1010761.s009.xlsx-Endo_GEMs-V6180
Genes (22): ERCC6, NMUR1, SCML4, S100Z, SPMIP8, HCAR3, MAL, GSTA1, TMPRSS11A, OSM, ITGB8, AIF1, TGFBR3L, CD300LB, CLEC12A, EPHA1, MXRA8, AMZ1, PLCH2, FAM169A, LRRC25, SHD

Column: pcbi.1010761.s009.xlsx-Endo_GEMs-V6181
Genes (24): CEACAM5, AGAP2, CD163, SIRPB1, MS4A1, PRCD, CCL22, SLC14A1, VAV1, AGR3, GJB6, HSH2D, CCN5, FCRL3, PLCH2, FGD2, TNFSF8, SIRPG, FPR3, TNFRSF13B, ZNF831, TMPRSS11D, MXRA8, ZNF461

Column: pcbi.1010761.s009.xlsx-Endo_GEMs-V6182
Genes (22): H2AC25, BFSP2, CYP24A1, TXK, MXRA8, GPD1L, NLRP2, PADI2, PDIK1L, FBN2, ZBTB32, GPA33, EMB, GPR27, FXYD2, SPMIP8, DNAAF1, PLCH2, KLK11, MCOLN2, FCGR3A, SST

Column: pcbi.1010761.s009.xlsx-Endo_GEMs-V6183
Genes (19): PTX3, STK26, DTX3, FRAT1, SLX4, MAL, SHISAL2A, SH2D1B, TMEM191C, FCRLA, TLR6, HCAR3, DMGDH, PLCH2, KLK5, NFE2, UBASH3A, CD70, MXRA8

Column: pcbi.1010761.s009.xlsx-Endo_GEMs-V6184
Genes (19): EOMES, SNAI3, ANKRD22, XCL1, ACTG2, MARCO, LRP1, FRZB, TKTL1, PLCH2, COL11A1, DIO2, LILRA1, EHF, NOD2, WDR5B, MXRA8, APOBEC3H, ZNF510

Column: pcbi.1010761.s009.xlsx-Endo_GEMs-V6185
Genes (24): LGR6, MXRA8, FCHSD1, TMEM200A, SLAMF6, APOBEC3A, ACTG2, ADRB2, RADX, GZMH, LRRK2, ADCY7, COL11A1, NCAM1, RGS9, BAMBI, SPNS3, DUOX2, DUOXA2, ELF3, HK3, IL1B, PLCH2, H3C10

Column: pcbi.1010761.s009.xlsx-Endo_GEMs-V6186
Genes (22): BICDL1, PLCH2, PNOC, ZNF665, FBP1, MXRA8, NBPF20, LMTK1, SAP25, UTS2, FCRL1, SAMD3, S100Z, TMPRSS2, GOLGA7B, IGFLR1, GPR84, PRKCQ, KRT1, VNN1, CCN5, FPR3

Column: pcbi.1010761.s009.xlsx-Endo_GEMs-V6187
Genes (20): NFAM1, MXRA8, TNNT3, GFI1, SLITRK4, FAIM2, B3GAT1, SERPINB4, EDN2, LCE3D, PLCH2, IKZF2, SSTR3, SIGLEC14, CD1A, VIPR2, HDC, DTHD1, PTCRA, SST

Column: pcbi.1010761.s009.xlsx-Endo_GEMs-V6188
Genes (22): NLRC4, STRADA, OLR1, EOMES, SH2D1B, GPR34, PLCH2, ANKRD22, GCSAM, MT1M, AOC1, GPR15LG, MFAP5, MSMP, CAMK4, FCRL3, KLRC1, MXRA8, FBXO41, BTK, SLC18A2, ANK3

Column: pcbi.1010761.s009.xlsx-Endo_GEMs-V6189
Genes (22): MYH11, CD1D, SAP25, ANKRD55, SLC14A1, ACSM3, NECTIN4, CLEC4D, COL11A1, ANKRD22, HK3, PSTPIP2, PLCH2, ZNF329, NRP1, CD300LF, KLRC2, MXRA8, CD209, OVOL1, TLR8, MYCL

Column: pcbi.1010761.s009.xlsx-Endo_GEMs-V6190
Genes (21): RNF39, GSDMB, TNFRSF13C, PLCH2, CEACAM5, APOBR, BCL2L14, TESPA1, CD3G, CST1, KIAA1958, IL18RAP, COXFA4L3, MXRA8, NEO1, TNFRSF8, GPR132, KLK8, ACP6, GOLGA7B, LMTK1

Column: pcbi.1010761.s009.xlsx-Endo_GEMs-V6191
Genes (20): CLCA4, MT1H, SPINK2, CYYR1, PLEKHA2, CD300A, NOSTRIN, CA9, HPGD, SYK, PLCH2, CLEC12A, BICC1, MXRA8, STK26, CARNS1, LRRN3, A2ML1, IFNG, TNFRSF13B

Column: pcbi.1010761.s009.xlsx-Endo_GEMs-V6192
Genes (18): COL14A1, PLCH2, LGALS2, SERPINB7, TLR8, ANK3, CARNS1, FNDC1, MXRA8, IL26, GPBAR1, PLEKHH2, FBP1, SHD, SYNPO2, KLHDC7B, ARMC2, THBS4

Column: pcbi.1010761.s009.xlsx-Endo_GEMs-V6193
Genes (21): HK3, PTGIS, KLK8, MYL1, NOSTRIN, SYTL2, SERPINA1, COL14A1, ESM1, ENPP4, CYSRT1, PLCH2, KLRC1, MXRA8, LAIR1, IL1B, IL12RB2, BCAS1, ASPM, LIPH, CD101

Column: pcbi.1010761.s009.xlsx-Endo_GEMs-V6194
Genes (21): ZNF484, GPX2, NELL2, SDR16C5, RNASE2, PLCH2, DEGS2, SLC16A13, FZD3, TMEM244, TOX, DUOXA2, ACRBP, PNOC, FCMR, PDE3B, AGAP9, MXRA8, TMPRSS2, HCAR2, ENHO

Column: pcbi.1010761.s009.xlsx-Endo_GEMs-V6195
Genes (20): TBX21, MXRA8, RUNX2, PLCH2, RASGRP4, FAM3D, WNT2, PILRA, VIPR2, SSTR3, FGFBP2, VNN1, MAP1A, TTC16, BCKDHA, NCCRP1, LAMP5, AK5, HSD11B1, CDHR3

Column: pcbi.1010761.s009.xlsx-Endo_GEMs-V6196
Genes (18): PLEKHA2, PLCH2, NCR1, FUT7, AGMAT, VSTM1, SIGLEC1, PLA2G2A, FCER2, MYH11, SLC25A45, NXPH4, CXCR6, CD8A, CCL8, PGLYRP2, CD38, MXRA8

Column: pcbi.1010761.s009.xlsx-Endo_GEMs-V6197
Genes (20): MXRA8, AOC1, HCK, AQP9, COMP, CDH23, PIGR, CA13, NLRP2, PLCH2, SLFN12L, PCSK1N, KRT1, MASP1, CD1E, BICDL1, BTLA, CCR1, FGD2, SLC24A4

Column: pcbi.1010761.s009.xlsx-Endo_GEMs-V6198
Genes (18): MXRA8, PLD4, HK2, ACTA1, LRRN3, PLCH2, PRAM1, ZNF410, CCDC170, OPRM1, AGAP2, IL2RB, VAV1, KIR3DL1, MS4A7, LILRA5, OSM, TAGAP

Column: pcbi.1010761.s009.xlsx-Endo_GEMs-V6199
Genes (26): SPRR2F, GOLGA7B, ADGRF1, PIP5K1B, TCEANC, SLC18A2, PLCH2, FAIM2, JAM2, PCOLCE2, CCL8, SLC6A14, TRAT1, TBX21, SYTL2, RLN1, MXRA8, TAFA2, KLF12, SOSTDC1, CD1C, FCGR2B, PKIB, ZNF225, SLAMF6, MYCL
